Paper: PMC5839396
Source: Rummagene, which extracts columns of genes from supplementary tables. Genes are given as human symbols even where the study used another organism, and not in the table's order.

Column: oncotarget-09-9714-s002.docx-0-Gene
Caption: detected a total of 218 high-confidence mutations in 31 genes in 98 patients (86%) (**Supplementary Table 1, Supplementary Material**)
Genes (32): ASXL1 ATRX BCOR CBL CUX1 DDX41 DNMT3A ETNK1 ETV6 EZH2 GATA2 IDH1 IDH2 JAK2 KMT2C KRAS MLLT6 NF1 NFE2 NRAS PHF6 PTPN11 RUNX1 SETBP1 SF3B1 SRSF2 STAG2 TET2 TP53 U2AF1 WT1 ZRSR2
